Paper: PMC10207999
Gene lists read by software from the paper's tables and supplementary files (Rummagene). Names were converted to human gene symbols, whatever the organism studied; row order is not kept.

Column: OncolRes-31-27359.pdf-3-c-Myc
Genes (8): IGF1R, ENO1, TPX2, TLR6, TLR9, TLR8, MYC, TLR4

Column: OncolRes-31-27359.nxml--Target_gene
Caption: In the future, it is necessary to confirm whether miR-1294 interacts with these drugs (**Table 5**)  Binding sites of miR-1294 on ceRNAs and target genesc-Myc–AGCCUCENO1ACCUCACIGF1RAKT1CCUCACFGFR1AAUGCaACCUCACALASP1AcuggUGCCcuCCUCACHOXA6TEAD1AGCCUCACCCAACCACAAauggcaucuACCUCACEGFRHMGA1YWHAZ
Genes (11): HMGA1, FGFR1, TEAD1, HOXA6, ENO1, MYC, AKT1, IGF1R, EGFR, YWHAZ, LASP1
